Gene lists read by software from the paper's tables and supplementary files (Rummagene). Names were converted to human gene symbols, whatever the organism studied; row order is not kept.

Genes (19): CBX7 EED EZH2 HCFC1R1 JARID2 MYOCD NME2 PCGF2 PHF19 RING1 SALL3 SUZ12 TFCP2 ZNF445 ZNF560 ZNF57 ZNF616 ZNF641 ZNF649
Column: sciadv.adw3027_sm.pdf-0-PHC1

Genes (18): ATM BATF3 CRY2 DUX4 FANCD2 HMGA1 ILK LHX2 MCM2 MCM3 MCM5 PHOX2B PLRG1 SRSF9 ZFP28 ZNF205 ZNF496 ZNF823
Column: sciadv.adw3027_sm.pdf-0-BAHD1

Paper: PMC12551721
